Gene lists read by software from the paper's tables and supplementary files (Rummagene). Names were converted to human gene symbols, whatever the organism studied; row order is not kept.

Genes (17): GRIK3, SLC13A5, ASTN1, BPTF, STX1A, GRM7, DNAJC30, GABRB2, SMARCA2, TMEM270, METTL27, OXTR, BUD23, NUMB, DCC, VPS37D, GNAQ
Column: msaf292.nxml-Table_1-Gene

Paper: PMC12702923
